Paper: PMC11662797 (part 2 of 2)
Source: Rummagene, which extracts columns of genes from supplementary tables. Genes are given as human symbols even where the study used another organism, and not in the table's order.

Column: 12967_2024_5925_MOESM1_ESM.xlsx-Supplementary_Table_S5-Supplementary_Table_S5_Associations_of_gene_expression_with_the_Ankylosing_Spondylitis_in_the_discovery_stage
Genes (296): ACSS2, ACTA2, ACTR1A, ACTR1B, ACTR2, ADAM15, AK9, ANKRD55, ARHGAP19, ARHGAP33, ARPC2, ASXL1, ATP2A1, ATRAID, ATXN3, AVIL, B3GALT9, B3GNT2, B4GALT3, BACH2, BAIAP3, BCL6, BEST1, BIN3, BORCS7, C8orf58, CABP1, CAMTA1, CAPNS1, CAPZA1, CARHSP1, CBLL1, CCAR2, CCDC116, CCDC86, CCDC88B, CD164, CD28, CD302, CDIPT, CDKN2B, CEP57, CHD4, CHMP4B, CIPC, CISD2, CMTM7, COL7A1, COPA, COX11, COX6B1, COX7A2L, CPEB2, CPED1, CR1L, CSRNP1, CTDSP1, DAG1, DARS1, DCAF8, DCHS1, DDAH1, DDX55, DEF6, DHCR7, DNAJC27, DNMT3A, DR1, EEF1AKMT3, EIF2B1, EIF3CL, ELMO1, ERBB3, ESPN, ESRP2, ETS2, ETV2, FAM76B, FAM86B1, FANCG, FBXO46, FCRLA, FCRLB, FERMT3, FEZ1, FIRRM, FOXN2, FRAT1, FRAT2, FST, FYN, GATAD2A, GGT7, GIMAP4, GIMAP6, GIMAP7, GLT1D1, GPR162, GPR18, GPX1, GPX4, GSS, GTF2IRD2B, HAAO, HCK, HEATR6, HINT1, HIPK1, ICOSLG, IFNLR1, IGFLR1, IL18R1, IL21R, IL24, IL2RA, IL33R, IL6ST, ILRUN, IMPDH2, INKA1, INO80E, INTS6, IRF2BPL, IRGM, ITCH, ITGB3, ITPRID2, ITSN1, KCNJ11, KCNMA1, KLHDC8B, LANCL2, LCA5L, LMF2, LPAR2, LPL, LRCH1, LRRC3, LRRC32, MANBA, MAPK13, MARCHF9, MDH1, METAP1D, METTL18, MGAT5, MIS12, MRPS26, MTMR2, NADSYN1, NAGLU, NAMPT, NCF1, NDUFA13, NDUFAF6, NFKB1, NFKBIA, NMI, NUTM2D, OR13A1, P4HA2, PARD3, PARP15, PDCD4, PDCL3, PDGFB, PIERCE2, PINLYP, PLAGL2, PLCL2, POLA2, POLR2I, PPP1R14B, PPP4C, PPT2, PRKD2, PRMT2, PRMT7, PROCR, PRXL2B, PSMB9, PSMG1, PTGDR2, PTGER4, PTPRE, PTPRF, PUS10, RAB2A, RAB44, RAPH1, RBM22, RBM43, RBM6, RBPMS2, REEP3, REL, RETREG3, RFPL4A, RHOC, RIC8A, RIF1, RNFT1, RPAP2, RPL22L1, RPS26, RRM1, RRP12, RUSC2, S100A13, SBK1, SCNN1A, SDF4, SERF2, SERINC2, SETD1A, SF3A1, SGF29, SH2B1, SH2B3, SH3PXD2A, SHLD2, SIPA1, SIRT3, SKA2, SKP1, SLC16A10, SLC1A3, SLC26A1, SLC37A1, SLC7A6, SMPD2, SMTNL1, SNTB2, SOCS1, SP140, SP2, SRRM5, SRSF3, ST7L, STAMBPL1, STIM1, STK38, STX4, SULT1A2, SUOX, TAPBPL, TCF25, TCTN2, TGS1, THAP8, TIMM44, TLR3, TMED2, TMED5, TMEM263, TMEM68, TNFAIP6, TNFRSF14, TNFRSF1A, TNFSF4, TPSAB1, TRAPPC2B, TSC22D1, TSFM, TSSK6, TUBD1, TUFM, TUSC2, TYMP, UBA7, UBE2E3, UBE2I, UBE2L3, UCP2, UCP3, USF1, UTP23, VAMP1, VEGFB, VKORC1, WDFY2, WDPCP, WDR59, XPO6, YJEFN3, YPEL3, ZBTB32, ZC3H7A, ZNF154, ZNF384, ZNF418, ZNF529, ZNF579, ZNF668, ZNF76, ZNF785

Column: 12967_2024_5925_MOESM1_ESM.xlsx-Supplementary_Table_S5-Unnamed_1
Genes (295): ACSS2, ACTA2, ACTR1A, ACTR1B, ACTR2, ADAM15, AK9, ANKRD55, ARHGAP19, ARHGAP33, ARPC2, ASXL1, ATP2A1, ATRAID, ATXN3, AVIL, B3GALT9, B3GNT2, B4GALT3, BACH2, BAIAP3, BCL6, BEST1, BIN3, BORCS7, C8orf58, CABP1, CAMTA1, CAPNS1, CAPZA1, CARHSP1, CBLL1, CCAR2, CCDC116, CCDC86, CCDC88B, CD164, CD28, CD302, CDIPT, CDKN2B, CEP57, CHD4, CHMP4B, CIPC, CISD2, CMTM7, COL7A1, COPA, COX11, COX6B1, COX7A2L, CPEB2, CPED1, CR1L, CSRNP1, CTDSP1, DAG1, DARS1, DCAF8, DCHS1, DDAH1, DDX55, DEF6, DHCR7, DNAJC27, DNMT3A, DR1, EEF1AKMT3, EIF2B1, EIF3CL, ELMO1, ERBB3, ESPN, ESRP2, ETS2, ETV2, FAM76B, FAM86B1, FANCG, FBXO46, FCRLA, FCRLB, FERMT3, FIRRM, FOXN2, FRAT1, FRAT2, FST, FYN, GATAD2A, GGT7, GIMAP4, GIMAP6, GIMAP7, GLT1D1, GPR162, GPR18, GPX1, GPX4, GSS, GTF2IRD2B, HAAO, HCK, HEATR6, HINT1, HIPK1, ICOSLG, IFNLR1, IGFLR1, IL18R1, IL21R, IL24, IL2RA, IL33R, IL6ST, ILRUN, IMPDH2, INKA1, INO80E, INTS6, IRF2BPL, IRGM, ITCH, ITGB3, ITPRID2, ITSN1, KCNJ11, KCNMA1, KLHDC8B, LANCL2, LCA5L, LMF2, LPAR2, LPL, LRCH1, LRRC3, LRRC32, MANBA, MAPK13, MARCHF9, MDH1, METAP1D, METTL18, MGAT5, MIS12, MRPS26, MTMR2, NADSYN1, NAGLU, NAMPT, NCF1, NDUFA13, NDUFAF6, NFKB1, NFKBIA, NMI, NUTM2D, OR13A1, P4HA2, PARD3, PARP15, PDCD4, PDCL3, PDGFB, PIERCE2, PINLYP, PLAGL2, PLCL2, POLA2, POLR2I, PPP1R14B, PPP4C, PPT2, PRKD2, PRMT2, PRMT7, PROCR, PRXL2B, PSMB9, PSMG1, PTGDR2, PTGER4, PTPRE, PTPRF, PUS10, RAB2A, RAB44, RAPH1, RBM22, RBM43, RBM6, RBPMS2, REEP3, REL, RETREG3, RFPL4A, RHOC, RIC8A, RIF1, RNFT1, RPAP2, RPL22L1, RPS26, RRM1, RRP12, RUSC2, S100A13, SBK1, SCNN1A, SDF4, SERF2, SERINC2, SETD1A, SF3A1, SGF29, SH2B1, SH2B3, SH3PXD2A, SHLD2, SIPA1, SIRT3, SKA2, SKP1, SLC16A10, SLC1A3, SLC26A1, SLC37A1, SLC7A6, SMPD2, SMTNL1, SNTB2, SOCS1, SP140, SP2, SRRM5, SRSF3, ST7L, STAMBPL1, STIM1, STK38, STX4, SULT1A2, SUOX, TAPBPL, TCF25, TCTN2, TGS1, THAP8, TIMM44, TLR3, TMED2, TMED5, TMEM263, TMEM68, TNFAIP6, TNFRSF14, TNFRSF1A, TNFSF4, TPSAB1, TRAPPC2B, TSC22D1, TSFM, TSSK6, TUBD1, TUFM, TUSC2, TYMP, UBA7, UBE2E3, UBE2I, UBE2L3, UCP2, UCP3, USF1, UTP23, VAMP1, VEGFB, VKORC1, WDFY2, WDPCP, WDR59, XPO6, YJEFN3, YPEL3, ZBTB32, ZC3H7A, ZNF154, ZNF384, ZNF418, ZNF529, ZNF579, ZNF668, ZNF76, ZNF785

Column: 12967_2024_5925_MOESM1_ESM.xlsx-Supplementary_Table_S6-Supplementary_Table_S6_Associations_of_gene_expression_with_the_Ankylosing_Spondylitis_in_the_replication_stage_FinnGen_cohort; 12967_2024_5925_MOESM1_ESM.xlsx-Supplementary_Table_S6-Unnamed_1
Genes (722): ABCD4, ABHD16A, ABHD18, ABI3BP, ABO, ACADSB, ACER1, ACOT2, ACOT4, ACP3, ACSF3, ACSM1, ACTA2, ACTB, ACTR8, ACYP1, ADAMTS17, ADGRA2, ADGRE3, ADISSP, AEBP2, AHRR, AK5, AKT1, ALKBH2, ALKBH4, ALKBH5, ALOX15, ALOX5AP, ALPK1, ANAPC13, ANKRD17, AP4B1, APOBEC2, ARHGAP12, ARHGAP27, ARHGEF18, ARNT2, ARRB2, ARSK, ASB16, ASNS, ATE1, ATL2, ATP11A, ATP2A1, ATRAID, B3GNT3, BAG3, BANF1, BBOF1, BCL10, BCL2L15, BCL9L, BDH2, BOLA3, BRD3, BTBD19, C1QTNF4, C1QTNF6, C21orf58, C2CD2, CAB39, CABYR, CACNG8, CAMKMT, CAMSAP2, CAPN1, CAPN11, CAPRIN1, CARD11, CARNS1, CATSPER1, CBX3, CBX5, CCDC116, CCDC127, CCDC152, CCDC159, CCDC171, CCL8, CCNYL1, CD164L2, CD1B, CD1C, CD1E, CD200R1, CD200R1L, CD209, CD3D, CD82, CD96, CDC14B, CDC16, CDC50B, CDCA4, CDH4, CDK14, CDK2, CDK3, CDK6, CEBPZOS, CEL, CELSR1, CENPE, CEP63, CERS2, CERS6, CFAP119, CFAP126, CFAP161, CFL1, CGREF1, CHAF1A, CHML, CHMP1B, CHMP2A, CHORDC1, CHPF, CIAO1, CIAO2A, CIB2, CILK1, CISD1, CITED4, CLBA1, CLCN1, CLDN15, CLN3, CLTCL1, CLUH, CMTR1, CNGA1, CNIH2, CNNM4, CNR2, COA5, COG3, COPS3, COPZ1, CORO1B, CORO1C, CORO2B, CORO7, CPTP, CRABP2, CRACDL, CRAMP1, CRYBB3, CSTA, CTNS, CTRC, CTSS, CTXND1, CUTC, CXCL6, CXCR4, CYB5R5, CYGB, CYP2S1, CYP4F2, DAGLA, DBI, DCK, DCUN1D3, DDAH1, DDRGK1, DDX31, DDX59, DGKZ, DHPS, DHRS9, DIP2A, DIS3, DLAT, DNAH6, DNAJA2, DNMT3A, DNTTIP1, DOCK6, DOT1L, DPM3, DPP3, DSCC1, DUSP11, EAF1, EEF1D, EFEMP2, EGLN3, EHD3, EIF2B5, EIF3F, EIF3I, EIF5, ELAC1, ELK3, ELOA, ENDOU, EPHB1, EPOR, ERBB3, ERICH1, ETF1, ETV5, EVC, EVI2B, EXOC6, FAM111A, FAM120A, FAM167B, FASTKD5, FBXL12, FBXL16, FBXO5, FCHO1, FFAR3, FHIP2A, FIS1, FITM2, FKRP, FOSL2, FOXK2, FRG1, FRRS1, FRS3, FUCA1, FYN, GALE, GBE1, GDF11, GFI1, GFM1, GFUS, GH1, GLO1, GLRX5, GMDS, GOLGA7B, GOLGA8R, GOLPH3L, GPATCH2L, GPR42, GPRIN1, GRAP2, GRK7, GSDMB, GTF3C4, H2BC18, H4C16, H6PD, HABP4, HAUS1, HCAR2, HCAR3, HDAC4, HELZ, HELZ2, HEY1, HNRNPH3, HOPX, HORMAD1, HOXB7, HSD17B1, HSPB1, HTRA2, HYCC1, HYLS1, ICOS, IFI27, IFITM3, IFT122, IGHMBP2, IL12RB1, IL17RB, IL27, IMMT, INO80E, INTS11, INTS2, IQCN, IRS2, ISG20L2, ITGB7, JADE1, JAK1, JAK2, JMJD8, JSRP1, JUND, KALRN, KCNK13, KCNMB4, KCTD13, KDELR2, KDM6B, KHK, KIF11, KLC2, KLHL2, KMT5A, KPNA3, KPNA6, KRT72, KRT73, KRT74, KRT80, KRTCAP2, KY, L3MBTL3, LCN10, LDB1, LDHAL6A, LGALS9, LGALS9B, LHPP, LIMK1, LIN7C, LIPM, LIPT2, LMAN2L, LMCD1, LMNB1, LOXHD1, LPIN1, LRATD2, LRGUK, LRIG2, LSM8, LTA4H, LUC7L, LXN, LYG1, MAG, MAL, MAML3, MAN1C1, MAP3K14, MAP4K1, MARCHF2, MARCKSL1, MBOAT4, MCEMP1, MDH1, ME2, MEAF6, METTL22, METTL26, MFSD8, MGAT3, MGRN1, MIA3, MISO1, MLEC, MOAP1, MOB1B, MOB3A, MON2, MPPE1, MPZ, MRPL21, MRS2, MTARC1, MTMR3, MTSS1, MTX1, MTX3, MUC16, MUS81, MVD, MYBPC3, MYOF, MYRF, MZF1, MZT2A, NAA38, NAALADL1, NAT10, NBN, NCAPD3, NCR3LG1, NDUFS4, NECTIN2, NETO2, NF1, NFATC1, NFE2L3, NFKBIE, NFYB, NHLRC3, NHLRC4, NICOL1, NIPSNAP3B, NPEPPS, NPL, NRAS, NSUN2, NUAK1, NUDCD3, NUDT14, NUDT16L1, NUP155, OR6N1, ORAI2, ORMDL3, OSER1, OSGIN2, OXCT1, P2RY13, PACS1, PALM, PALS2, PAM16, PAOX, PAX8, PAXBP1, PCNT, PCNX1, PCSK5, PCSK7, PDCD6, PDE4B, PDE6H, PDLIM5, PEAK3, PEBP1, PELI3, PEX11G, PGAM5, PGAP1, PGAP4, PGF, PHTF1, PIAS4, PIGN, PIGQ, PKP4, PLA2G4A, PLD1, PLEK2, PLEKHF2, PLEKHG6, PLEKHH1, PLIN2, PLK3, PLPP7, PLPPR2, PMS1, PNMT, PNPLA6, POLR1A, POMZP3, POU5F1B, PPFIBP1, PPM1L, PPP1R21, PPP2R2B, PPP2R5B, PRDM15, PREB, PRELID1, PRKAA1, PRKD2, PRKD3, PRKRIP1, PRLR, PRMT2, PROM2, PROX2, PRR11, PRR14, PRSS23, PRUNE2, PRX, PSAT1, PSMB6, PSMD3, PSMF1, PSPH, PSTPIP1, PTCD2, PTGES2, PTPRJ, QPCT, RAB15, RAB25, RAB44, RAC2, RAD9A, RAI1, RALGAPA2, RAPGEF3, RAPGEF6, RASA2, RASGRP4, RBMS1, RCAN1, RCC2, RCVRN, RECQL5, REEP3, REEP4, REL, REV1, RFLNB, RGPD1, RIGI, RLN1, RLN2, RMDN2, RNASEH2C, RNF152, RNF19B, RNF20, RNFT1, RPAP1, RPAP3, RPS23, RPS26, RPS6KB2, RPS9, RREB1, RUFY2, RUFY3, RUNX1, RYK, RYR1, S100B, S1PR1, S1PR4, SAAL1, SARAF, SART1, SASS6, SBNO1, SCCPDH, SCLT1, SCN4A, SCNN1A, SDE2, SDHC, SEL1L3, SELENOP, SEMA3A, SEPTIN2, SERHL2, SERP1, SERPINE1, SERTAD1, SETDB1, SFRP1, SFXN5, SGF29, SH2B1, SHC2, SHE, SHQ1, SIGLEC11, SIRPA, SKIC3, SLAMF7, SLC16A1, SLC24A1, SLC25A1, SLC25A13, SLC25A25, SLC25A36, SLC33A2, SLC35B3, SLC66A2, SLC8A1, SLC9B2, SMAD4, SMC2, SMIM12, SNIP1, SNN, SNRK, SNX15, SNX33, SPARC, SPC24, SPECC1, SPP1, SPRYD3, SPTBN1, SRGAP3, SRI, SRPRA, SS18, SSX2IP, ST3GAL5, ST6GALNAC2, STAT6, STON2, STX7, STXBP3, SUGT1, SULF2, SULT1A1, SULT1A2, SUOX, SUPT5H, SWSAP1, SYPL1, TAF1A, TAGLN, TAOK3, TAS1R3, TBC1D10C, TBKBP1, TBP, TDG, TFCP2, TGOLN2, THAP4, THBS3, THEMIS2, THUMPD1, TIA1, TIAM2, TKT, TLCD3A, TLE5, TLR4, TLR5, TM2D2, TM9SF4, TMC8, TMEM101, TMEM141, TMEM183A, TMEM205, TMEM214, TMEM229B, TMEM59, TMEM64, TMUB2, TNFRSF11A, TNFRSF1A, TNNC2, TOMM5, TPH1, TPM4, TRAPPC1, TRIM28, TRIM32, TRIM39, TRIM46, TRIM61, TRIM64B, TRIM69, TRPS1, TSGA10IP, TSNAX, TSPEAR, TTC13, TTC32, TTLL11, TUFM, TUFT1, TXLNA, TXNL4B, UBALD2, UBC, UBE2C, UBE2L3, UBE2M, UBE2R2, UBOX5, UBXN8, UFD1, UGP2, ULK4, UMPS, UNC50, UPF3A, UQCRC2, USP40, UTP23, VANGL1, VPS37B, VTI1B, WASF2, WASHC4, WDPCP, WDR24, WDR25, WDR62, WDR70, WFDC3, WHAMM, XPOT, YIF1A, ZBTB10, ZC3H15, ZC3HAV1L, ZDHHC12, ZDHHC13, ZDHHC24, ZDHHC6, ZKSCAN4, ZNF101, ZNF143, ZNF148, ZNF266, ZNF287, ZNF37A, ZNF426, ZNF500, ZNF510, ZNF561, ZNF573, ZNF607, ZNF638, ZNF653, ZNF680, ZNF785, ZNF786, ZNF846, ZNF875, ZSCAN16, ZSWIM3

Column: 12967_2024_5925_MOESM1_ESM.xlsx-Supplementary_Table_S7-Supplementary_Table_S7_Associations_of_gene_expression_with_the_Ankylosing_Spondylitis_in_the_replication_stage_UK_Biobank_cohort
Genes (548): AAGAB, AAMP, ABCB9, ABCC6, ACAP2, ACOT11, ACTA2, ADAMTS1, ADGRE1, ADGRE5, AGK, AIFM2, AK3, ALG11, ALG12, ANAPC16, ANKH, ANKRD12, ANKRD33B, AP5S1, APOBEC3B, ARHGAP44, ARHGEF10, ARL6IP4, ARMC9, ARPC4, ARPIN, ASCC1, ASCL2, ATMIN, ATP23, ATP2A1, ATP2B2, ATP5MG, ATP6V1B2, ATP8A2, ATPAF2, AURKC, AVIL, B3GAT3, B3GNT2, B4GALNT3, BACH2, BATF3, BBX, BEST3, BORCS5, BRD2, BRPF1, BRPF3, BTD, C16orf95, C1orf105, CAD, CAND2, CBX3, CCDC57, CCER2, CCR5, CCR9, CD300C, CD300E, CD3E, CDC25B, CDH23, CDH26, CDK14, CDK5R1, CEACAM4, CENPB, CENPM, CEP152, CEP295NL, CEP41, CERKL, CFAP36, CFDP1, CHCHD10, CHID1, CHML, CHST11, CLDND1, CLEC4G, CLIC5, CLN3, CLN5, CLTCL1, CMTM7, CNEP1R1, CNPY2, CNPY4, COBL, COG4, COMMD2, COQ10B, COQ8A, CORO1A, CORO2A, COX8A, CPA5, CREB3L3, CRELD2, CRTC3, CRY2, CSK, CSKMT, CSRNP2, CSTF3, CTH, CTPS1, CTSB, CUL3, CYB5B, CYP1B1, CYP2U1, CYYR1, DCBLD1, DCP2, DCT, DCTPP1, DDIAS, DDO, DDX10, DDX43, DENND3, DENND4C, DEPDC7, DHRS12, DHRS7, DNAAF11, DPEP2, DPM3, DPP3, DTX2, DUS2, EDEM3, EEF1AKMT3, EEFSEC, EEPD1, EFCAB13, EFNA5, EIF2B4, EIF3C, EIF3CL, EIF3E, EIF4G3, EIF6, ELAC2, ELOVL5, EML3, ENO1, ENSA, ENTPD1, EOMES, EPRS1, ESRP2, ETAA1, EVA1B, FAM193A, FAM20A, FAM53C, FASN, FAT2, FBXO41, FEM1B, FGD2, FKRP, FMNL2, FSD1L, FYCO1, GALNT6, GBP5, GCAT, GDAP1, GDPD3, GET1, GFPT1, GID4, GLG1, GLOD4, GNAI1, GOLPH3, GOT2, GPA33, GPBAR1, GPHRA, GPR18, GPR25, GRB10, GRB14, GRK3, GRN, GTPBP4, GZMM, H1-0, H1-4, HACE1, HADHB, HAS1, HCAR1, HEATR3, HERPUD1, HIBCH, HMGB2, HMGN1, HP1BP3, HPS5, IDH1, IDH2, IDI1, IDO2, IGSF22, IKBIP, IL18BP, IL1B, IL27, IL7, INCENP, INO80E, INPP5D, INTS5, IRAK2, ITGA3, ITGA4, ITGAE, JUN, KCNJ2, KCTD13, KCTD6, KDELR2, KIAA0040, KIAA0825, KIF21B, KIFAP3, KLF4, KLHL20, KLHL9, KLRC1, KLRC2, KLRC3, KLRC4, KLRF1, KLRK1, KMT5A, KRABD5, KRAS, KRTCAP2, KRTCAP3, L3MBTL3, LAMA5, LANCL1, LBHD1, LCA5L, LCMT2, LDLRAP1, LETMD1, LIG3, LNX1, LRRC14, LRRC8B, LRRN1, LRWD1, LSM8, LYPLAL1, LYSMD4, MAP3K12, MAPDA, MAPK14, MAPK3, MAPK8, MAPK9, MARCHF1, MARCHF6, MCC, MCRIP2, MEPCE, METTL1, MFAP1, MGAT3, MMP11, MMP24, MPI, MRGBP, MRGPRE, MRPS15, MTA2, MTERF4, MTHFS, MTX1, MYCBP2, MYH9, N4BP2L1, N4BP2L2, NAA40, NACAD, NBPF3, NDN, NDOR1, NDUFS2, NFE2L3, NGRN, NMUR1, NOAZFP, NOXRED1, NPEPPS, NPIPB6, NT5DC4, NTNG1, NUMA1, NUP133, NUP205, NXN, NYNRIN, OGFOD2, OMA1, OSBPL6, OTUD6B, PAN2, PAN3, PANK2, PARL, PASK, PCBP1, PDCD10, PDIA3, PDIA5, PDXK, PEBP1, PELI3, PFN2, PHB1, PHF20L1, PIK3CA, PILRB, PIP4P2, PITPNM2, PKP2, PLAC8L1, PLCB2, PLCL2, PLEKHF2, PLIN3, PM20D2, PMAIP1, PNKD, POFUT3, POLR2J, POM121, PPARGC1A, PPIF, PPM1G, PPP1CC, PPP1R16B, PPP2R5A, PROCR, PRPSAP2, PRX, PSAP, PSEN2, PSMB7, PSMD1, PTGDR, PTK2B, PTPRB, PWWP3A, PXK, PYHIN1, RAB30, RAB37, RAC2, RAD9A, RAPGEF1, RASA4B, RCL1, RCN3, RFC1, RFNG, RGS5, RHOD, RHOG, RIBC2, RNASEL, RNF24, ROM1, RORA, RPA3, RPS9, RSPH3, RTN1, RTN4RL1, RUNDC3A, RXFP2, SACK1A, SAMD14, SAMD15, SAP30, SAR1A, SARDH, SARS2, SATB2, SAXO5, SCAMP2, SCRN3, SENP6, SERF2, SERINC5, SF3B1, SGF29, SH2B1, SH3BP2, SHISA2, SLC10A7, SLC11A2, SLC15A4, SLC16A3, SLC1A3, SLC20A1, SLC25A1, SLC25A39, SLC26A8, SLC29A3, SLC33A2, SLC35C1, SLC35D2, SLC35E1, SLC35F6, SLC39A14, SLC3A2, SLC48A1, SLITRK5, SMAD2, SMC1B, SMIM12, SMYD2, SNED1, SNORC, SNPH, SNX17, SNX2, SNX30, SPACA6, SPHK1, SPIRE2, SPNS1, SPRED1, SPRED2, SRSF10, SRSF12, SSNA1, ST3GAL1, STAG3, STING1, STMP1, STRC, SULT1A1, SULT1A2, SYNGR3, TACR2, TAF1A, TATDN2, TBC1D10B, TBC1D31, TBKBP1, TCP11L1, TCTN3, TDRD12, TENM4, TES, TG, TGIF1, THOC1, TLE3, TM2D2, TMC4, TMCO1, TMEM141, TMEM143, TMEM80, TMOD1, TNFRSF13B, TOM1L2, TOMM40L, TP53BP2, TPK1, TRAM2, TRIM31, TRIM46, TRMT61B, TSFM, TSPAN31, TSPAN32, TSPEAR, TTC34, TTLL11, TTLL3, TUFM, TUT1, U2AF1, UBAC2, UBAP1L, UBE2Q1, ULK3, UNC45B, UPK3A, UPK3B, UPP1, UQCC3, UQCRC2, USP3, USP33, USP34, UTP14C, VCAN, VIPAS39, VPS53, WASF1, WDR27, WDR36, WDR37, WDR90, WEE1, WNT11, WRN, XXYLT1, YAE1, YBEY, ZBED4, ZC2HC1A, ZDHHC24, ZGRF1, ZKSCAN3, ZNF10, ZNF160, ZNF311, ZNF345, ZNF415, ZNF506, ZNF513, ZNF532, ZNF577, ZNF616, ZNF649, ZNF682, ZNF771, ZNF93, ZP3, ZSCAN18, ZSCAN29

Column: 12967_2024_5925_MOESM1_ESM.xlsx-Supplementary_Table_S7-Unnamed_1
Genes (549): AAGAB, AAMP, ABCB9, ABCC6, ACAP2, ACOT11, ACTA2, ADAMTS1, ADGRE1, ADGRE5, AGK, AIFM2, AK3, ALG11, ALG12, ANAPC16, ANKH, ANKRD12, ANKRD33B, AP5S1, APOBEC3B, ARHGAP44, ARHGEF10, ARL6IP4, ARMC9, ARPC4, ARPIN, ASCC1, ASCL2, ATMIN, ATP23, ATP2A1, ATP2B2, ATP5MG, ATP6V1B2, ATP8A2, ATPAF2, AURKC, AVIL, B3GAT3, B3GNT2, B4GALNT3, BACH2, BATF3, BBX, BEST3, BORCS5, BRD2, BRPF1, BRPF3, BTD, C16orf95, C1orf105, CAD, CAND2, CBX3, CCDC57, CCER2, CCR5, CCR9, CD300C, CD300E, CD3E, CDC25B, CDH23, CDH26, CDK14, CDK5R1, CEACAM4, CENPB, CENPM, CEP152, CEP295NL, CEP41, CERKL, CFAP36, CFDP1, CHCHD10, CHID1, CHML, CHST11, CLDND1, CLEC4G, CLIC5, CLN3, CLN5, CLTCL1, CMTM7, CNEP1R1, CNPY2, CNPY4, COBL, COG4, COMMD2, COQ10B, COQ8A, CORO1A, CORO2A, COX8A, CPA5, CREB3L3, CRELD2, CRTC3, CRY2, CSK, CSKMT, CSRNP2, CSTF3, CTH, CTPS1, CTSB, CUL3, CYB5B, CYP1B1, CYP2U1, CYYR1, DCBLD1, DCP2, DCT, DCTPP1, DDIAS, DDO, DDX10, DDX43, DENND3, DENND4C, DEPDC7, DHRS12, DHRS7, DNAAF11, DPEP2, DPM3, DPP3, DTX2, DUS2, EDEM3, EEF1AKMT3, EEFSEC, EEPD1, EFCAB13, EFNA5, EIF2B4, EIF3C, EIF3CL, EIF3E, EIF4G3, EIF6, ELAC2, ELOVL5, EML3, ENO1, ENSA, ENTPD1, EOMES, EPRS1, ESRP2, ETAA1, EVA1B, FAM193A, FAM20A, FAM53C, FASN, FAT2, FBXO41, FEM1B, FGD2, FKRP, FMNL2, FSD1L, FYCO1, GALNT6, GBP5, GCAT, GDAP1, GDPD3, GET1, GFPT1, GID4, GLG1, GLOD4, GNAI1, GOLPH3, GOT2, GPA33, GPBAR1, GPHRA, GPR18, GPR25, GPR75-ASB3, GRB10, GRB14, GRK3, GRN, GTPBP4, GZMM, H1-0, H1-4, HACE1, HADHB, HAS1, HCAR1, HEATR3, HERPUD1, HIBCH, HMGB2, HMGN1, HP1BP3, HPS5, IDH1, IDH2, IDI1, IDO2, IGSF22, IKBIP, IL18BP, IL1B, IL27, IL7, INCENP, INO80E, INPP5D, INTS5, IRAK2, ITGA3, ITGA4, ITGAE, JUN, KCNJ2, KCTD13, KCTD6, KDELR2, KIAA0040, KIAA0825, KIF21B, KIFAP3, KLF4, KLHL20, KLHL9, KLRC1, KLRC2, KLRC3, KLRC4, KLRF1, KLRK1, KMT5A, KRABD5, KRAS, KRTCAP2, KRTCAP3, L3MBTL3, LAMA5, LANCL1, LBHD1, LCA5L, LCMT2, LDLRAP1, LETMD1, LIG3, LNX1, LRRC14, LRRC8B, LRRN1, LRWD1, LSM8, LYPLAL1, LYSMD4, MAP3K12, MAPDA, MAPK14, MAPK3, MAPK8, MAPK9, MARCHF1, MARCHF6, MCC, MCRIP2, MEPCE, METTL1, MFAP1, MGAT3, MMP11, MMP24, MPI, MRGBP, MRGPRE, MRPS15, MTA2, MTERF4, MTHFS, MTX1, MYCBP2, MYH9, N4BP2L1, N4BP2L2, NAA40, NACAD, NBPF3, NDN, NDOR1, NDUFS2, NFE2L3, NGRN, NMUR1, NOAZFP, NOXRED1, NPEPPS, NPIPB6, NT5DC4, NTNG1, NUMA1, NUP133, NUP205, NXN, NYNRIN, OGFOD2, OMA1, OSBPL6, OTUD6B, PAN2, PAN3, PANK2, PARL, PASK, PCBP1, PDCD10, PDIA3, PDIA5, PDXK, PEBP1, PELI3, PFN2, PHB1, PHF20L1, PIK3CA, PILRB, PIP4P2, PITPNM2, PKP2, PLAC8L1, PLCB2, PLCL2, PLEKHF2, PLIN3, PM20D2, PMAIP1, PNKD, POFUT3, POLR2J, POM121, PPARGC1A, PPIF, PPM1G, PPP1CC, PPP1R16B, PPP2R5A, PROCR, PRPSAP2, PRX, PSAP, PSEN2, PSMB7, PSMD1, PTGDR, PTK2B, PTPRB, PWWP3A, PXK, PYHIN1, RAB30, RAB37, RAC2, RAD9A, RAPGEF1, RASA4B, RCL1, RCN3, RFC1, RFNG, RGS5, RHOD, RHOG, RIBC2, RNASEL, RNF24, ROM1, RORA, RPA3, RPS9, RSPH3, RTN1, RTN4RL1, RUNDC3A, RXFP2, SACK1A, SAMD14, SAMD15, SAP30, SAR1A, SARDH, SARS2, SATB2, SAXO5, SCAMP2, SCRN3, SENP6, SERF2, SERINC5, SF3B1, SGF29, SH2B1, SH3BP2, SHISA2, SLC10A7, SLC11A2, SLC15A4, SLC16A3, SLC1A3, SLC20A1, SLC25A1, SLC25A39, SLC26A8, SLC29A3, SLC33A2, SLC35C1, SLC35D2, SLC35E1, SLC35F6, SLC39A14, SLC3A2, SLC48A1, SLITRK5, SMAD2, SMC1B, SMIM12, SMYD2, SNED1, SNORC, SNPH, SNX17, SNX2, SNX30, SPACA6, SPHK1, SPIRE2, SPNS1, SPRED1, SPRED2, SRSF10, SRSF12, SSNA1, ST3GAL1, STAG3, STING1, STMP1, STRC, SULT1A1, SULT1A2, SYNGR3, TACR2, TAF1A, TATDN2, TBC1D10B, TBC1D31, TBKBP1, TCP11L1, TCTN3, TDRD12, TENM4, TES, TG, TGIF1, THOC1, TLE3, TM2D2, TMC4, TMCO1, TMEM141, TMEM143, TMEM80, TMOD1, TNFRSF13B, TOM1L2, TOMM40L, TP53BP2, TPK1, TRAM2, TRIM31, TRIM46, TRMT61B, TSFM, TSPAN31, TSPAN32, TSPEAR, TTC34, TTLL11, TTLL3, TUFM, TUT1, U2AF1, UBAC2, UBAP1L, UBE2Q1, ULK3, UNC45B, UPK3A, UPK3B, UPP1, UQCC3, UQCRC2, USP3, USP33, USP34, UTP14C, VCAN, VIPAS39, VPS53, WASF1, WDR27, WDR36, WDR37, WDR90, WEE1, WNT11, WRN, XXYLT1, YAE1, YBEY, ZBED4, ZC2HC1A, ZDHHC24, ZGRF1, ZKSCAN3, ZNF10, ZNF160, ZNF311, ZNF345, ZNF415, ZNF506, ZNF513, ZNF532, ZNF577, ZNF616, ZNF649, ZNF682, ZNF771, ZNF93, ZP3, ZSCAN18, ZSCAN29

Column: 12967_2024_5925_MOESM1_ESM.xlsx-Supplementary_Table_S8-Supplementary_Table_S8_Associations_of_proteins_with_the_Ankylosing_Spondylitis_in_the_discovery_stage
Genes (20): AIF1, APOM, B3GNT2, CCL21, CCL7, CRNN, ERAP1, FCGR2A, FCGR2B, FCGR3B, GCKR, ICAM5, IL12B, IL18R1, PIGR, PRSS8, SLAMF7, TNFAIP6, TNFRSF1A, TNXB

Column: 12967_2024_5925_MOESM1_ESM.xlsx-Supplementary_Table_S9-Supplementary_Table_S9_Associations_of_protein_with_the_Ankylosing_Spondylitis_in_the_replication_FinnGen_cohort
Genes (101): ACAA1, ADH1A, AGER, AIF1, ALPG, APOB, APOM, ARHGAP25, B3GNT2, BDH2, CA1, CCL5, CCN4, CD200, CD200R1, CD36, CFB, CFHR2, CHRDL2, CHST11, CHST4, COL11A2, CPN2, CR2, CRYGD, CSRP1, CXCL16, DARS2, ECI1, ENGASE, EPHA1, EPHB4, F2, FABP1, FLII, GCKR, GFER, GPC1, HAPLN1, HDHD3, HSPA1A, HSPA1L, IL12B, IL15RA, IL36R, IL6R, ITPKA, KDR, KIAA1549L, KLK13, KPNA6, LAMC2, LGMN, LILRA6, LMAN2L, LRP4, LUM, MAN1A2, MAN1C1, MAPRE2, MPO, MVD, NCR3, NMRK1, NPW, NRCAM, NTRK3, NUDCD3, PCSK9, PDCD1LG2, PDGFRL, PSAP, PSAPL1, PTN, QSOX2, RIPK2, RTN4R, SCARF1, SELPLG, SERPINE1, SFRP1, SHH, SLAMF7, SORCS1, SPINK1, SPINK2, STAT6, STX7, TAPBP, TBCB, THBS2, TIMD4, TNFRSF1A, TNXB, TPM4, TREML2, UPP1, VARS1, VWA1, VWA2, WFDC2

Column: 12967_2024_5925_MOESM1_ESM.xlsx-Supplementary_Table_S10-Supplementary_Table_S10_Associations_of_protein_with_the_Ankylosing_Spondylitis_in_the_replication_UK_biobank_cohort
Genes (41): AHSG, AIF1, ANGPT2, AP2A2, APOA4, APOM, ARRB1, BTC, CHST11, CYRIB, EGF, FAM151A, FAS, FASN, FCGR3B, HIBCH, IL1RN, IL22RA2, IL6R, ITGA2, LANCL1, LEFTY2, LILRA6, LILRB3, MAPK8, PCOLCE, PCSK9, PDIA5, PLEKHA1, PLXNC1, RSPO4, SARS2, SERPINF2, SPHK1, SPOCK2, SRL, SULT1A3, TNR, TNXB, TSG101, ULK3
